Paper: PMC12613505
Source: Rummagene, which extracts columns of genes from supplementary tables. Genes are given as human symbols even where the study used another organism, and not in the table's order.

Column: tap-60-6-577.nxml-Table_1-Gene
Genes (12): DYM, EIF2AK3, GNPTAB, GNPTG, GORAB, KDELR2, MBTPS1, NBAS, SLC10A7, SUMF1, TRAPPC2, TRIP11

Column: tap-60-6-577.nxml-Table_2-Gene
Genes (13): DYNC2H1, FLNA, GLB1, KIF22, KIF5B, KIF7, LONP1, PLEKHM1, SQSTM1, TBCE, TCIRG1, VPS16, VPS33A
